Paper: PMC13299136
Source: Rummagene, which extracts columns of genes from supplementary tables. Genes are given as human symbols even where the study used another organism, and not in the table's order.

Column: v1.xml-Table_2-Target_gene
Genes (22): IFNB1 OAS1 IRF7 RPL13A MX1 IFNL1 IFNA1 KRT5 IFNA2 IFIT1 CXCL8 IFNL3 TP63 CXCL10 IRF3 TSLP ICAM1 ISG15 IFNL2 IFNG IL6 MKI67
